Paper: PMC7367044
Source: Rummagene, which extracts columns of genes from supplementary tables. Genes are given as human symbols even where the study used another organism, and not in the table's order.

Column: Table_1.xlsx-Supp_Table_6_Diff_Expression-Supplemenatary_Table_6_Name
Caption: (Supplementary Text). We identified one rs4841132 A/G heterozygote out of 16 available hepatocyte donors (**Supplementary Table S1**)  Click here for additional data file
Genes (919): AAR2, ABCA12, ABCA13, ABCA3, ABCC11, ABCG1, ABHD17C, ABITRAM, ABR, ACAP2, ACE2, ACP3, ACSL5, ACSS1, ACVR1, ADAM17, ADAM21, ADAMTS10, ADAMTS7, ADH1A, ADH1C, ADRA1B, ADSS1, AFF4, AGTRAP, AHCYL2, AKAP10, AKAP7, AKAP9, AKR1B10, AKR1B15, ALAS1, ALKBH8, ALOX15, ALPK2, AMN1, AMZ1, AMZ2, ANAPC10, ANKRD33B, ANKRD46, ANP32E, AP2M1, AP4M1, APBA1, APBB1, APCS, APEH, APH1B, APOA2, APOF, APOL2, APPL1, ARAF, ARAP1, ARF1, ARFGEF2, ARHGEF10, ARHGEF2, ARHGEF37, ARIH1, ARL8B, ARL9, ARMC8, ARPC1A, ARPC1B, ARPP19, ARRB1, ASAH1, ASAH2B, ASAP2, ATAD2, ATF7IP2, ATP5F1B, ATP6V1F, ATP7A, ATP8B2, B3GALT6, B3GNT5, BABAM2, BAHD1, BATF, BBOF1, BBS2, BCL2L14, BCL2L2, BCL9, BCO2, BCOR, BEX2, BIRC5, BMF, BMP8B, BPNT1, BRD3, BSDC1, BTF3L4, C12orf57, C1orf115, C1orf116, C2orf72, C4BPB, C6orf120, CA2, CACNA1H, CACNB3, CALM3, CAMK1D, CANT1, CAPN2, CARMIL3, CASD1, CASS4, CAV2, CBR1, CC2D2A, CCDC183, CCDC71L, CCL20, CCL28, CCN1, CCND1, CCNE2, CCNP, CD14, CD276, CDA, CDC40, CDC42EP2, CDC50B, CDCA2, CDH24, CDK1, CDK5RAP2, CDK8, CENPB, CES4A, CFAP91, CGN, CHD6, CHD8, CHST2, CHST4, CIB2, CILK1, CISH, CLIP4, CLSTN1, CMIP, CMTM3, CNDP2, CNN1, COL12A1, COL4A3, COL4A4, COLGALT1, COPS8, CORO2A, CPM, CPOX, CRACR2B, CRIM1, CROT, CRP, CSK, CST6, CSTA, CTBP2, CTDNEP1, CTDSP2, CTPS1, CUEDC1, CXCL13, CXXC1, CYB561, CYB5B, CYB5D1, CYBRD1, CYCS, CYFIP2, CYP3A7, CYP3A7-CYP3A51P, CYP4A22, CYP8B1, DACT1, DBN1, DCAF7, DDHD1, DDX17, DDX6, DENND1A, DENND5B, DERL1, DGKA, DHFR2, DHRS1, DIPK1C, DKK3, DLG2, DLGAP5, DNAAF19, DNAAF9, DNAJB14, DNAJB5, DNAJB6, DNAJC11, DNAJC2, DNAL1, DNAL4, DNASE1L1, DNM1, DOCK10, DPP3, DPP8, DRAM1, DSG2, DTX3, DUSP6, DYNC1LI2, DYNLT5, DYRK1B, E2F4, EARS2, ECSIT, EEF1A2, EFHD1, EGLN3, ELF2, ELF4, ELK4, ELOVL6, ELP1, ELP3, ENTPD6, EPAS1, EPC2, EPOR, EPS15, EPS8L1, ERFE, ESRP2, ETNPPL, ETS1, ETS2, ETV3, EXOSC7, F13B, F2RL1, FABP1, FAM110C, FAM111B, FAM135A, FAM171A1, FAM174A, FAM222B, FAM50A, FBXO10, FBXO32, FBXO38, FBXO7, FBXO9, FBXW11, FBXW7, FEM1A, FEZ2, FGF1, FGF12, FGF2, FIG4, FJX1, FMO1, FNDC4, FNIP2, FOXQ1, FRY, FSCN1, FST, FZD3, G0S2, GAB1, GABARAP, GALM, GALNT7, GANAB, GAPDH, GCLM, GDE1, GDF9, GFM2, GFPT2, GFRA1, GIGYF1, GIPR, GLCCI1, GLIPR2, GLIS2, GLS2, GNAS, GP1BA, GPALPP1, GPR107, GPR108, GPR176, GPR35, GPSM1, GPT2, GRAMD1A, GRAMD2B, GRHPR, GRK3, GRN, GSTA2, GSTCD, GYG1, H2AZ2, H2BC21, HABP2, HACD3, HDAC11, HDAC3, HDAC5, HDAC7, HDAC9, HEATR5A, HECTD2, HES2, HID1, HMG20A, HNRNPUL1, HOMER3, HOOK2, HP1BP3, HRG, HSDL1, HYAL1, IAH1, ICAM3, IDUA, IFT122, IFT80, IGFBP1, IGFBP3, IGSF23, IGSF3, IGSF8, IL10RB, IL11, IL15RA, ILF3, ING4, INHBC, INO80C, INPPL1, INSR, IQGAP1, IQGAP3, IRAK3, IRF6, IRS2, ITGA3, ITGAM, ITGB5, ITPR2, ITPR3, ITSN1, JADE1, JPT2, KALRN, KANK4, KCNB1, KCND2, KCNJ4, KCNK6, KDELR3, KDM4A, KDSR, KIAA0040, KIAA1143, KIF1C, KIF21B, KIF3A, KITLG, KLF4, KLHDC8B, KLHL12, KLHL24, KMT5B, KPTN, KRT23, KRT7, L2HGDH, LAMA5, LAMB1, LAMB3, LARP4, LBH, LDAF1, LDLR, LEAP2, LEPROT, LFNG, LGALSL, LIMCH1, LIPG, LIPH, LMBR1L, LOC102724652, LONP2, LPP, LRCH3, LRRC28, LSM11, LSMEM1, LTBP2, LZTFL1, MACIR, MAD2L1, MAFF, MAMLD1, MAP1B, MAP1LC3B, MAP3K13, MAP3K3, MAPK11, MAPK12, MAPK6, MAPRE2, MASP1, MAST2, MAT1A, MATN2, MBD1, MBL2, MBLAC2, MBNL1, MBTD1, MBTPS2, MDH1, MEGF6, METRNL, MEX3A, MEX3B, MEX3D, MFSD8, MGAT4B, MGST3, MID2, MINDY2, MLLT6, MN1, MNAT1, MORC4, MOSPD1, MPP7, MPRIP, MPV17L, MPV17L2, MRPL19, MRPS16, MSC, MSH6, MSI2, MTMR10, MTSS2, MTUS1, MUC20, MYDGF, MYO18B, MYO5C, MYO9B, NAPG, NARS2, NAV1, NBDY, NCEH1, NCKAP5, NDRG1, NDUFA8, NEB, NECAP1, NEK2, NEK6, NEMP1, NES, NEXN, NFATC2, NHERF1, NIBAN1, NIBAN2, NINJ2, NIPA1, NKIRAS2, NMB, NMD3, NOD2, NOP58, NOTCH1, NPDC1, NPNT, NPR3, NPTX2, NPTXR, NR0B2, NSD3, NSG1, NUAK1, NUDT21, NUDT7, NYNRIN, OGA, OIT3, OLFM2, ONECUT2, ORAI1, ORAI2, OSBPL3, OSGIN2, OTC, OXCT1, OXTR, P2RY6, PAF1, PAG1, PANX2, PAPLN, PARP1, PARP16, PAX9, PBK, PBRM1, PBXIP1, PCK1, PCLAF, PDE12, PDGFB, PDGFRB, PDK1, PDPR, PDZK1, PDZK1IP1, PEAR1, PEG10, PET117, PGD, PHKA2, PHLDA3, PHLDB1, PHTF2, PIEZO1, PIGS, PIK3R4, PIP5K1C, PIR, PITPNM1, PIWIL2, PJA1, PKN3, PLA2G12B, PLA2G4C, PLAU, PLCB1, PLCD1, PLCXD3, PLEK2, PLEKHO1, PLET1, PLP1, PLP2, PLPP6, PLXNC1, PMAIP1, PNKD, PNPLA6, POFUT2, POLD2, POLR2E, POM121, POM121C, POU6F1, PPFIBP2, PPIP5K2, PPP1R14C, PPP1R3B, PPP4R3A, PRELID2, PRPF19, PRRG2, PRXL2B, PSMA1, PTBP3, PTDSS1, PTGFR, PTPN12, PTPN21, PTPRU, PTTG1IP, PURA, PVR, PYROXD1, QNG1, QPCT, RAB12, RAB15, RAB5IF, RAB6B, RAC2, RANBP10, RAPGEF6, RARB, RASD2, RBCK1, RBM47, RBP1, RBPMS2, RCAN2, RCL1, RCN1, RDH12, RDH5, RECK, RFTN1, RFX5, RGS2, RGS3, RHOBTB1, RHOU, RIMKLA, RIMS3, RMC1, RNASEL, RNF152, RNF157, RNF180, RNF26, RNF34, RPA1, RPS6KA2, RPUSD4, RRAGB, RRAGD, RRAS, RRM2, RTL4, RTL6, RTL8B, RTL8C, RTN2, RTN4, S100A14, SAA1, SAA2, SAA4, SACK1G, SALL1, SAMD4A, SATB1, SCCPDH, SCD, SCEL, SCN1B, SCOC, SCRN1, SDC1, SDC4, SDHD, SDS, SEC16B, SEC22A, SEC22C, SEMA7A, SERINC5, SERPINB2, SETD7, SFRP4, SGMS1, SH2D6, SH3BP2, SHC2, SHF, SHISA9, SHPK, SIPA1L1, SKAP1, SKAP2, SLC12A2, SLC16A12, SLC17A3, SLC22A25, SLC23A2, SLC25A11, SLC25A12, SLC25A18, SLC25A22, SLC25A24, SLC25A33, SLC25A37, SLC25A40, SLC25A5, SLC26A2, SLC28A1, SLC29A1, SLC2A14, SLC2A9, SLC30A1, SLC30A2, SLC35B1, SLC35B4, SLC35F2, SLC35F3, SLC35G1, SLC38A1, SLC38A7, SLC39A6, SLC5A10, SLC5A12, SLC60A2, SLC67A2, SLC6A20, SLC7A7, SLCO1B3, SMARCD1, SMC1A, SMC3, SMG6, SMIM10L2B, SMIM13, SMIM7, SMPDL3B, SMURF2, SNCG, SNN, SNRK, SNTB1, SNUPN, SNX9, SOBP, SORBS1, SOX6, SPART, SPAST, SPATA18, SPHK1, SPP1, SPP2, SPRYD4, SPTLC1, SPX, SRC, SREK1IP1, SRRM3, SRSF12, SRSF8, ST14, ST3GAL5, STAMBP, STAP2, STARD3, STAT4, STAT5A, STAU1, STEAP3, STK39, STON2, STRA6, STX18, STX1A, STX4, SULF2, SUPT4H1, SVEP1, SYNE4, SYNGR2, SYNJ2, SYNPO, SYT12, TACSTD2, TAF4B, TAT, TBC1D2, TBX15, TCTA, TCTN2, TDRP, TEAD2, TEAD4, TFCP2L1, TGFB3, TGFBR1, TGM3, THAP12, THBD, TIMP2, TIPE3, TK2, TLE3, TLR4, TMCO1, TMCO6, TMEM109, TMEM116, TMEM141, TMEM150A, TMEM150C, TMEM178B, TMEM192, TMEM233, TMEM51, TMEM53, TMEM65, TMEM98, TMSB4X, TMT1B, TNFAIP2, TNS3, TOMM5, TOX2, TOX3, TRAF1, TRAK1, TRAP1, TRAPPC2, TRAPPC6B, TRIB2, TRIOBP, TRIP10, TRMT10A, TRMT2B, TRNT1, TRPC5OS, TSC1, TSPAN5, TSPAN6, TSPYL5, TTC39C, TTYH3, TUBA1A, TUBA4B, TUBB3, TXNRD2, TYRO3, UBAP2, UBE2S, UBE3B, UGT1A1, UGT1A5, UGT2B11, UGT2B4, UGT2B7, ULK1, UNC119B, UNC5B, UNC93A, UQCC1, UQCRC2, USF3, UTP11, UXS1, VAPB, VAV1, VCAN, VCF1, VDR, VIM, VPS13D, VPS37A, VSTM2L, VWA5A, WARS2, WDR33, WDR90, WLS, XYLB, YWHAG, YY1, ZBTB47, ZFP28, ZKSCAN2, ZNF100, ZNF219, ZNF227, ZNF23, ZNF232, ZNF260, ZNF266, ZNF267, ZNF285, ZNF286A, ZNF300, ZNF320, ZNF33B, ZNF350, ZNF367, ZNF384, ZNF391, ZNF43, ZNF432, ZNF461, ZNF462, ZNF468, ZNF480, ZNF493, ZNF528, ZNF529, ZNF544, ZNF567, ZNF610, ZNF614, ZNF615, ZNF618, ZNF701, ZNF703, ZNF75A, ZNF76, ZNF763, ZNF780A, ZNF836, ZNF93, ZRSR2, ZSWIM4
